Paper: PMC6325778
Source: Rummagene, which extracts columns of genes from supplementary tables. Genes are given as human symbols even where the study used another organism, and not in the table's order.

Column: 12943_2019_939_MOESM1_ESM.docx-0-Coding_sequence
Caption: To address these issues, we performed targeted capture sequencing (**1**)  Table S1. List of target regions of the pan-cancer 1021-gene panel. (DOCX 37 kb)
Genes (118): ABCA10, ABCA8, ABCB7, ABCC8, ABCF2, ABL1, ABL2, ACE, ACER2, ACOT11, ACP3, ACSL1, ACSM5, ACSS3, ACTL6B, ADAM23, ADAM33, ADAMTS12, ADAMTS16, ADAMTS19, ADAMTS20, ADAMTS5, ADAMTSL1, ADD2, AGMAT, AGTPBP1, AHCTF1, AK5, AKR1B10, AKR1C1, AKT1, AKT2, AKT3, ALDH1A3, ALDH2, ALG5, ALK, ALX4, AMOT, ANK2, ANKRD13D, ANKRD27, ANKRD28, ANKRD30A, ANKRD30B, ANKRD36B, ANO2, AP1B1, AP1G2, AP3B1, APAF1, APC, APLP2, APMAP, APPL2, AQP12A, AR, ARAF, ARFGAP1, ARFRP1, ARHGAP35, ARHGAP40, ARHGEF1, ARHGEF7, ARPC4-TTLL3, ASH2L, ASTN1, ASXL2, ATAD2B, ATG9B, ATM, ATP10B, ATP10D, ATP12A, ATP2C1, ATP6V0A2, ATP8B2, ATR, ATXN2, ATXN7L2, AURKA, AURKB, AXL, BAP1, BAX, BBS9, BCAS1, BCAS2, BCL2, BCL2L11, BCR, BLOC1S1, BMAL1, BMPR1B, BRAF, BRCA1, BRCA2, BRD2, BRF1, BRSK2, BRWD3, BSG, BTNL3, BTRC, C19orf38, C1orf35, C9orf43, CACNA1A, CACNA1D, CACNA1E, CADM2, CAMKK1, CATIP, FIRRM, LSMEM1, NOL4L, SPOUT1, TIGAR

Column: 12943_2019_939_MOESM1_ESM.docx-0-Coding_sequence_1
Caption: To address these issues, we performed targeted capture sequencing (**1**)  Table S1. List of target regions of the pan-cancer 1021-gene panel. (DOCX 37 kb)
Genes (119): BRD3, BRD4, BTK, C1QA, C1S, CAPRIN1, CARS1, CARS2, CASP8, CASP8AP2, CASQ2, CATSPER2, CBFB, CBL, CBX4, CCDC159, CCDC17, CCND1, CCND2, CCND3, CCNE1, CCT3, CCT6B, CD1E, CD274, CD300LF, CD5L, CD9, CD99, CDH1, CDH18, CDH24, CDH26, CDK11A, CDK12, CDK13, CDK14, CDK18, CDK19, CDK4, CDK6, CDK8, CDKN1A, CDKN1B, CDKN2A, CDS1, CEACAM20, CECR2, CELA2B, CGN, CHD3, CHD4, CHD6, CHI3L1, CISD3, CLCN7, CLEC16A, CLINT1, CNGB3, CNKSR2, CNOT3, CNOT4, CNTN1, CNTN4, CNTN5, CNTNAP3B, CNTNAP5, COASY, COL14A1, COL16A1, COL19A1, COL1A1, COL25A1, COL4A5, COL4A6, COL5A1, COL5A2, COL5A3, COL6A5, COL6A6, COL9A1, COPA, COPG1, CPA1, CPSF3, CPSF6, CRTAM, CRTAP, CRYBG3, CSMD1, CSMD3, CSN3, CSNK1E, CSPP1, CTCF, CTIF, CTNNA2, CTSF, CYP2A13, CYP3A4, CYP4A11, CYTH4, DCLK2, DCST1, DDB1, DDX24, DDX3X, DEPDC4, DGKK, DHCR24, DHDDS, DHX9, DIAPH1, DKC1, DLST, DMD, EMSY, GOLM2, KASH5

Column: 12943_2019_939_MOESM1_ESM.docx-0-Coding_sequence_2
Caption: To address these issues, we performed targeted capture sequencing (**1**)  Table S1. List of target regions of the pan-cancer 1021-gene panel. (DOCX 37 kb)
Genes (118): AGO2, BRINP3, CDKN2B, CHEK1, CHEK2, COL26A1, CRKL, CSF1R, CTNNB1, CYRIA, CYRIB, DDR1, DDR2, DMXL1, DMXL2, DNAH10, DNAH5, DNAH9, DNAJC11, DNAJC9, DNMT3A, DNTTIP1, DOCK11, DOCK3, DOT1L, DPP10, DPP4, DRGX, DUOX1, DYSF, DZANK1, ECHDC1, EDN1, EEF1A1, EFCAB5, EFCAB6, EFCAB7, EFNA5, EGFR, EIF1AX, EIF2B5, EIF3E, EIF3I, EIF4ENIF1, EIF4H, ELAVL3, ELL3, ENPP2, ENTPD6, EPB41L2, EPB41L4B, EPHA2, EPHA3, EPHA5, EPHB1, EPS8L3, ERBB2, ERBB3, ERBB4, ERCC1, ERG, ESD, ESR1, ETNK2, ETV6, EXOC4, EXOC5, EXOC6, EXOC7, EXTL3, EYA4, EZH2, F8, F9, FAH, FAM114A2, FAM131B, FAM135B, FAM13C, FAM177B, FAM3A, FAM86B1, FAN1, FANCC, FASTK, FATE1, FBN2, FDCSP, FLNC, FLOT2, FLT3LG, FMN2, FMNL3, FNDC4, FNIP2, FOLH1, FOXJ2, FRG1, FRG2B, FRMD4A, FRMPD2, FRMPD4, FSD2, FSHR, FUBP1, FUNDC1, GAB3, GABRD, GAD2, GALNT13, GALNT14, GFRAL, GIGYF1, GINS4, GIPR, GKN2, GLB1L3, MICU3

Column: 12943_2019_939_MOESM1_ESM.docx-0-Coding_sequence_3
Caption: To address these issues, we performed targeted capture sequencing (**1**)  Table S1. List of target regions of the pan-cancer 1021-gene panel. (DOCX 37 kb)
Genes (120): ADGRA3, ADGRD1, ADGRD2, ADGRG5, ARHGAP45, CEMIP, CRACDL, DRC11, ELP1, FAT1, FBXW7, FCGR2A, FCGR2B, FCGR3A, FGFR1, FGFR2, FGFR3, FGFR4, FLCN, FLT1, FLT3, FLT4, FOXA1, FOXL2, GAB2, GATA3, GLYR1, GMDS, GNA11, GNAQ, GNAS, GNPTAB, GOLGA4, GPAT2, GPATCH2, GPS2, GRIA3, GRIK2, GUCY1A1, GUCY2C, H3C2, HAAO, HAP1, HAUS5, HAUS6, HCN1, HDAC6, HECTD4, HECW1, HECW2, HID1, HLA-DRB1, HLA-DRB5, HMCN1, HNF4A, HOMER2, HPS3, HPS4, HSPA12B, HSPD1, HYDIN, IBSP, IFT172, IGSF9, IKBKE, IL11RA, IL13RA2, IL1RAPL1, IL27RA, IMPG1, INHBA, INPP5J, ITFG2, ITGA8, ITGA9, ITIH1, ITLN2, ITM2A, ITPKB, ITPR1, KCNAB2, KCNH6, KCNQ2, KDM4A, KDM6A, KEAP1, KIAA0319, KIAA1191, KIF13A, KIF1B, KIF26B, KIF5B, KIFAP3, KIFC1, KIR2DL3, KIR3DL3, KLHL1, KLHL14, KLK1, KMT2B, KMT2C, KRT2, KRT9, KRTAP5-5, KTN1, L3MBTL1, LARGE2, LARP1, LCN10, LCT, LCTL, LETM1, LGALS13, LILRB3, LILRB4, LIPN, MROH2B, RUBCN, TMEM131L, TMEM94

Column: 12943_2019_939_MOESM1_ESM.docx-0-Coding_sequence_4
Caption: To address these issues, we performed targeted capture sequencing (**1**)  Table S1. List of target regions of the pan-cancer 1021-gene panel. (DOCX 37 kb)
Genes (120): ADGRL3, CARMIL3, HDAC1, HDAC4, HGF, HRAS, IDH1, IDH2, IGF1R, IL7R, INPP4B, IRS2, JAK1, JAK2, JAK3, KDR, KIT, KMT2C, KRAS, LMAN1L, LMBR1L, LPCAT4, LRBA, LRP1B, LRP2, LRP4, LRRC2, LRRC7, LRRC72, LRRD1, LRRFIP2, LRSAM1, LTBP1, LUC7L2, LUZP4, MAEL, MAGI1, MAN2A1, MAP2, MAP2K1, MAP2K2, MAP2K4, MAP3K1, MAP4K1, MAPK1, MAPK3, MAPKAPK3, MAPRE3, MAST1, MBIP, MBTPS2, MCF2L2, MCOLN2, MDGA2, MDN1, MED23, MEFV, METTL14, METTL5, MGAM, MICALL1, MID1, MIER2, MLPH, MORC1, MORN1, MRPL1, MRPL24, MRPS18B, MSI1, MTA2, MTM1, MTR, MTTP, MUC5B, MUS81, MYB, MYBPC2, MYCBP2, MYH15, MYH2, MYH4, MYH8, MYH9, MYL5, MYL6, MYLK2, MYO3A, MYOM1, NACAD, NARF, NAT10, NAV3, NBPF1, NBPF10, NCF2, NCKAP1, NCOR1, NCOR2, NEK5, NELL1, NFE2L2, NIPBL, NLGN3, NLRC3, NLRP4, NMI, NOP2, NOS1, NOS2, NRXN1, NRXN2, NT5C3B, NTM, NUDCD2, NUP205, NUP210, NUTM1, NWD1, NXF1

Column: 12943_2019_939_MOESM1_ESM.docx-0-Coding_sequence_5
Caption: To address these issues, we performed targeted capture sequencing (**1**)  Table S1. List of target regions of the pan-cancer 1021-gene panel. (DOCX 37 kb)
Genes (118): HACD3, MCL1, MDM2, MDM4, MED12, MET, MITF, MLH1, MLH3, MPL, MS4A1, MSH2, MSH3, MSH6, MTOR, MYC, MYD88, NF1, NF2, NOTCH1, NOTCH2, OBP2A, OBP2B, OCA2, OR2T4, OR4A15, OR4C6, OR5L2, OR6F1, OSBPL10, OTOA, OTOGL, OVCH1, P4HB, PABPC4, PACS2, PAEP, PAGE1, PARP4, PCK2, PCLO, PCNT, PCNX2, PCSK5, PCYT1A, PDCD6, PDE1C, PDE2A, PDE4DIP, PDIA5, PDILT, PDRG1, PEX6, PGAP1, PHACTR3, PHF20L1, PHYH, PI4KB, PIP4K2C, PIP5K1C, PIWIL1, PKD1L2, PKHD1, PKLR, PLAC8, PLCB4, PLCZ1, PLEC, PLK2, PLOD3, PLXNA1, POLDIP2, POLE, POLR2J, POLR3B, POLR3GL, POLRMT, POM121L12, POTEG, PPA1, PPDPF, PPEF1, PPFIBP2, PPIL2, PPP1R17, PPP4R4, PQBP1, PREB, PREX2, PRKACA, PRKAG3, PRKCD, PRKDC, PRKN, PRKX, PRRX1, PRSS1, PRUNE1, PSG2, PSG5, PSIP1, PSMC4, PSMC6, PSTPIP1, PTBP3, PTCD3, PTGES3L-AARSD1, PTGS2, PTPN13, PTPRA, PTPRD, PTPRM, PYHIN1, QRICH2, RAB1B, RAB3GAP2, RAB6A, RAC2

Column: 12943_2019_939_MOESM1_ESM.docx-0-Coding_sequence_6
Caption: To address these issues, we performed targeted capture sequencing (**1**)  Table S1. List of target regions of the pan-cancer 1021-gene panel. (DOCX 37 kb)
Genes (117): COP1, NOTCH3, NOTCH4, NRAS, NTRK1, NTRK3, OBI1, PALB2, PDGFRA, PDGFRB, PDK1, PIK3CA, PIK3CB, PIK3R1, PIK3R2, PMS1, PMS2, PRKAA1, PSMB1, PSMB5, PTCH1, PTCH2, RALBP1, RAPGEF2, RARB, RASEF, RBM6, RBMX, RCC1, REC8, REG1B, RELN, RERE, RFX3, RNF215, RPL22, RPL36A, RPS5, RPS6KA1, RPTOR, RPUSD4, RREB1, RRP7A, RUNDC3A, RUNX1, RYR2, RYR3, SAFB2, SAG, SAGE1, SAMD8, SCN10A, SCN3A, SCN7A, SCN9A, SDK2, SEC14L4, SEC24B, SEH1L, SELP, SEMA6A, SERPINA7, SETD1B, SETD2, SF1, SF3B1, SF3B3, SF3B6, SGCZ, SGIP1, SGK1, SGPL1, SH2D3A, SH3BGR, SH3PXD2A, SHISA4, SI, SIDT2, SIK3, SIM1, SIM2, SLC13A3, SLC17A6, SLC17A8, SLC25A1, SLC25A30, SLC26A3, SLC2A2, SLC30A5, SLC35B2, SLC35B4, SLC38A4, SLC38A5, SLC43A1, SLC45A1, SLC4A10, SLC4A4, SLC5A1, SLC6A5, SLC8A1, SLCO5A1, SMTN, SNTG1, SORCS3, SPAG16, SPART, SPATA13, SPINT1, SPPL2A, SPPL3, SPRED1, SPTA1, SRRT, SSBP3, SSH2, ST18, ST6GALNAC1

Column: 12943_2019_939_MOESM1_ESM.docx-0-Coding_sequence_7
Caption: To address these issues, we performed targeted capture sequencing (**1**)  Table S1. List of target regions of the pan-cancer 1021-gene panel. (DOCX 37 kb)
Genes (119): PTEN, PTPN11, RAF1, RARA, RB1, RET, RHEB, RHOA, RICTOR, RNF43, ROCK1, ROS1, RPS6KB1, SLC38A12, SMARCA4, SMARCB1, SMO, SRC, STAG2, STAT1, STAT3, STAT4, STAT6, STK11, STK11IP, STK31, STX3, SULT1A4, SUPT5H, SUPT6H, SYCP2L, SYNE1, SYNE2, SYNJ2, TAF1B, TAF6, TARBP1, TBC1D1, TBC1D21, TBC1D3, TBC1D5, TBL1X, TBP, TBX15, TBX22, TBX3, TCF20, TCF4, TCP11, TEK, TERT, TESC, TEX35, TFDP1, TGDS, TGM2, TGM5, THBS2, THEM5, THOC1, THSD7A, THSD7B, TIMD4, TIMM44, TIMP3, TJP3, TLE1, TLL1, TMC2, TMED8, TMEM120B, TMEM132D, TMEM145, TMEM247, TMEM80, TMEM87A, TMTC4, TMX3, TNFAIP6, TNFSF4, TNN, TNNT1, TNR, TNS3, TP53BP1, TPCN1, TPH2, TPMT, TPTE, TRIM33, TRIM51, TRIM58, TRIML1, TRIO, TRIP11, TRMT112, TRPC5, TRUB1, TSGA10, TSKS, TSPAN12, TSR2, TTF2, TTN, TUBA3C, TUBGCP4, TUBGCP5, TYK2, TYRP1, U2AF1, U2AF2, UBASH3A, UBE2Q1, UBE4B, UCHL3, UCK2, UGT8, ULK3, UMOD

Column: 12943_2019_939_MOESM1_ESM.docx-0-Coding_sequence_8
Caption: To address these issues, we performed targeted capture sequencing (**1**)  Table S1. List of target regions of the pan-cancer 1021-gene panel. (DOCX 37 kb)
Genes (61): CFAP251, CFAP44, SYK, TMPRSS2, TOP1, TP53, TSC1, TSC2, TSLIG1, UNC13A, UNC13D, UNC5D, USP12, USP34, USP39, USP45, USP48, VAV1, VEGFA, VEZF1, VHL, VILL, VIT, VPS13A, VPS33B, VSIG4, WAS, WASL, WDR44, WDR62, WDR72, WDTC1, WLS, WSCD2, WWP2, XBP1, XPO1, XPO4, XPO5, XRCC1, ZAP70, ZC3H13, ZC3H7B, ZDHHC11, ZFC3H1, ZFR, ZMYM4, ZNF143, ZNF350, ZNF385A, ZNF414, ZNF512B, ZNF541, ZNF563, ZNF614, ZNF687, ZNF705B, ZNF705G, ZNF711, ZNF804B, ZSWIM8

Column: 12943_2019_939_MOESM10_ESM.xlsx-Dataset_2-Unnamed_7
Caption: more patients in this study. Besides, we used panel target capture sequencing (Additional file **10**)  Supplementary Sequencing datasets. (XLSX 416 kb)
Genes (189): ABCC11, ABL1, ABL2, ACIN1, ADGRG5, AKR1B10, ALK, ANKRD27, ANKRD36B, APC, AR, ARHGAP40, ARHGEF1, ATG9B, ATM, ATR, AURKA, AXL, BAX, BRAF, BRCA1, BRCA2, BRD2, BRINP3, C1S, CCND1, CCND2, CCND3, CCNE1, CD274, CDH18, CDH23, CDK12, CDK13, CDKN2A, CHEK2, CHI3L1, CNOT3, CNTN5, CNTNAP5, COL25A1, COL26A1, COL6A5, COL6A6, CRKL, CRYBG3, CSMD3, CTNNA2, CTNNB1, DDR2, DNMT3A, DOCK3, DUOX1, EGFR, ELAVL3, EMSY, ENPP2, EPHA2, EPHA3, EPHA5, EPOR, ERBB2, ERBB3, ERBB4, ESR1, EZH2, FASTK, FAT1, FBXW7, FGFR1, FGFR2, FGFR3, FGFR4, FLT1, FLT3, FLT4, FMN2, FOXL2, FUNDC1, GAB2, GATA3, GFRAL, GNAQ, GNAS, GPATCH2, HCLS1, HCN1, HDAC1, HDAC4, HECTD4, HGF, HRAS, IGF1R, IGSF9, INHBA, JAK3, KCNH6, KDR, KEAP1, KIAA0319, KMT2A, KMT2C, KRAS, LCT, MAEL, MAP2K1, MAP3K1, MCL1, MDM4, MED12, MET, MITF, MLH1, MORC1, MPL, MSH3, MSH6, MTOR, MTTP, MYC, MYD88, NAV3, NF1, NF2, NFE2L2, NOTCH1, NOTCH2, NOTCH4, NTRK2, NTRK3, OCA2, OR2T4, OR4A15, OR4C6, OR5L2, OR6F1, PALB2, PDGFRA, PDGFRB, PIK3CA, PIK3R2, POLR3B, POM121L12, PPEF1, PRKAA1, PRKCD, PRSS1, PTCH2, PTEN, PTPRD, RAF1, RB1, RET, RICTOR, ROBO3, ROCK1, ROS1, RPS6KB1, SETD2, SLC17A6, SLC25A30, SLC4A10, SLCO5A1, SMARCA4, SMO, SPTA1, STAT3, STK11, TBP, TCP11, TENM3, TERT, TESC, TGFBR1, THBS2, TMEM247, TMTC4, TNN, TNR, TP53, TRIM58, TRPC5, TSC1, U2AF1, UNC13D, VAV1, VEGFA, WAS, XRCC1

Column: 12943_2019_939_MOESM10_ESM.xlsx-Dataset_4-Unnamed_2
Caption: more patients in this study. Besides, we used panel target capture sequencing (Additional file **10**)  Supplementary Sequencing datasets. (XLSX 416 kb)
Genes (10): CCND1, CCNE1, CDK12, CDK4, EGFR, ERBB2, KDR, KIT, MDM2, PDGFRA

Column: 12943_2019_939_MOESM10_ESM.xlsx-Dataset_5-Unnamed_7
Caption: more patients in this study. Besides, we used panel target capture sequencing (Additional file **10**)  Supplementary Sequencing datasets. (XLSX 416 kb)
Genes (687): A4GNT, AARS2, ABCA10, ABCC12, ABCD3, ABCF3, ACACA, ACSF3, ACTL6A, ACTR3B, ACY3, ADAMTS1, ADAMTS16, ADAMTS20, ADCY2, ADGRF5, ADGRL4, AGBL4, AGMO, AGO2, AGXT2, AKAP3, AKAP9, AKR1E2, ALDH3A2, ALDOB, ALLC, ALMS1, ALOX5, ALPK2, ANK2, ANKRD12, ANKRD13C, ANKRD16, ANKRD18A, ANKRD26, ANKRD31, ANKRD33B, ANKRD36B, ANP32D, AOAH, APOB, APOBR, AQR, AR, ARHGAP21, ARHGAP42, ARHGEF1, ARHGEF37, ARMC3, ARMCX4, ARPP21, ASB4, ASTN2, ATP13A4, ATP2B2, ATR, BAZ2B, BBOX1, BCLAF1, BCORL1, BDP1, BLTP1, BMP10, BMP2K, BMP6, BOC, BPTF, BRD1, BRIX1, BRWD3, BTG4, BYSL, C18orf63, C19orf67, C1orf50, C6, CABLES2, CACNA2D1, CACNA2D3, CAPN14, CASQ2, CCDC142, CCDC148, CCDC150, CCDC184, CCDC22, CCNJ, CCT8L2, CD163, CD163L1, CD300E, CD47, CDC37, CDC5L, CDC73, CDH18, CDH2, CDH23, CDH26, CDH6, CDHR1, CDRT15L2, CELSR2, CENPF, CENPN, CEP164, CEP85, CERS3, CES1, CFDP1, CFHR2, CHCT1, CHD8, CHGB, CHM, CHRFAM7A, CHRNA4, CLMP, CLNK, CLOCK, CLSTN1, CNGB1, COG5, COL13A1, COL4A5, COL4A6, COL6A6, COL9A1, COPG2, CPNE3, CPNE4, CPSF3, CR1L, CRIPTO3, CRISP2, CRYZ, CSMD1, CSMD2, CSMD3, CTNNA1, CUL4B, CYP11B1, CYP2A13, CYP2C9, DAPP1, DCAF12L2, DCN, DCX, DDX56, DELE1, DENND4A, DHRS4, DHX9, DIP2A, DLAT, DLEC1, DLG1, DLG4, DNAH1, DNAH14, DNAH5, DNAH7, DNAH9, DNAJC7, DOCK11, DOCK4, DOCK5, DPPA4, DPYS, DRC7, DRD5, DRICH1, DSC3, DSP, DSPP, DST, DSTYK, DTD1, DUSP19, DUSP6, DYM, DYNC1H1, DYSF, EBF1, EBF3, EEF2, EGFR, EGLN1, EIF1, EIF4G3, EIF5, ELAC2, ELAPOR2, ELF3, ENAH, ENOX1, ENOX2, EP400, EPG5, EPHA1, EPHA5, EPHB4, ESR2, ETFDH, EYS, F11, FADS6, FAR2, FARP1, FAT3, FBN2, FBXO3, FBXW10, FCGR2B, FGGY, FLACC1, FMN2, FOXP1, FRAS1, FRMD4B, FSIP2, FXYD5, GABRE, GALNT18, GAN, GBP5, GCAT, GCN1, GIGYF2, GIT1, GJC1, GLP2R, GLRA3, GNRH2, GOLGA6L2, GP2, GPR33, GRIA2, GRIK4, GRM1, GTF2E1, GUCY1A2, H1-8, H2BC1, H4C1, HAVCR1, HCN1, HDAC9, HEATR3, HERC5, HIVEP3, HK2, HMCN1, HNF4A, HNRNPK, HNRNPR, HNRNPUL2, HOXD3, HP, HPN, HSD3B1, HSP90B1, HSPA1L, HYDIN, IDE, IDH3A, IGF2BP3, IL10RA, IL12RB2, IL38, IMPACT, INTS4, ISL1, ITGA4, ITGA7, ITGA8, ITGAV, ITGAX, IYD, JAKMIP2, JMJD6, KCNJ16, KCNJ5, KCNJ6, KCNQ2, KCNU1, KCTD9, KDR, KIF21A, KIF25, KL, KLK1, KLK14, KRAS, KRT14, KRT85, KRTAP21-1, KRTAP26-1, KRTAP4-8, KRTAP5-8, KYNU, L1CAM, LAMA2, LAMA3, LCE3A, LCE4A, LCN6, LCTL, LEPR, LIMA1, LIPI, LMBR1, LMO7, LONRF2, LPP, LRFN5, LRP12, LRP1B, LRP6, LRRIQ1, LRRK2, LYZL4, MAGEC3, MAP3K11, MAPK10, MAPK6, MARK1, MAST4, MBD6, MBTPS1, MEGF10, MET, METAP1D, MIGA1, MINDY4, MLKL, MMP19, MMP2, MNDA, MORC1, MOV10L1, MPZ, MRPL21, MRPL39, MRPL49, MRPS22, MSRB3, MTDH, MTMR2, MTTP, MUC16, MUC19, MUC2, MUC5B, MXRA5, MYO18B, MYO1A, MYO7B, MYOC, NAA16, NAALAD2, NAALADL2, NAE1, NANOGNB, NAP1L4, NAV3, NBEA, NBN, NCOA1, NCOA2, NDRG4, NDST3, NDST4, NDUFS3, NEDD1, NEFM, NES, NEUROD4, NFASC, NFIA, NHSL1, NID1, NIPAL1, NKAPL, NLRP3, NOC2L, NPHP4, NRAP, NRK, NRXN1, NRXN2, NTN4, NTRK2, NTSR2, NUB1, ODAD2, OLFML2B, OPHN1, OPRK1, OR1L3, OR1S2, OR2A12, OR2AG1, OR2M2, OR2T27, OR2W3, OR4C13, OR4C46, OR4C6, OR4D5, OR4M1, OR4M2, OR52E6, OR5D18, OR6C74, OR6F1, OR6M1, OR8A1, OTOF, P2RX3, PAN3, PAPPA2, PARVG, PAWR, PAX7, PAXIP1, PCDH11X, PCDHB5, PCLO, PCNA, PCNT, PDE3A, PDE4D, PDILT, PEAR1, PGAP6, PHF3, PHF8, PIGL, PIGN, PKHD1L1, PKP2, PLA2G7, PLD5, PLPP3, PLRG1, PNN, PNPLA4, PNPLA6, POLQ, POPDC2, PPEF1, PPFIA2, PPIL2, PPP1R3A, PPP2R3A, PRCP, PRDM9, PRH1, PRIM1, PRMT3, PRMT6, PRR14, PRSS12, PRSS16, PSG11, PSME4, PTGER3, PTPN13, PTPRD, PTPRF, PTPRQ, PTPRZ1, PXDNL, RAD54B, RAI14, RASGRP2, RAVER2, RBM20, RBM6, RELN, RFPL3, RFTN2, RFX4, RGS22, RGSL1, RIC3, RIPK2, RNF157, RNF212, RNF213, RNF24, ROCK2, RP1, RPA3, RPRD2, RPTN, RTTN, RUFY1, RUFY2, RXYLT1, RYR2, RYR3, SAAL1, SALL1, SART3, SAXO6, SCML4, SCN10A, SCN5A, SCN7A, SCUBE1, SDHAF4, SDHC, SEC22C, SEMA3D, SEMG1, SEMG2, SERPINA1, SETDB1, SFMBT2, SH2D4B, SH3PXD2A, SH3RF2, SH3TC2, SHOX2, SHROOM2, SI, SIGLEC12, SIGLEC6, SIPA1L2, SLC13A3, SLC16A9, SLC17A6, SLC22A12, SLC22A24, SLC23A2, SLC25A20, SLC2A10, SLC35F6, SLC39A13, SLC45A3, SLC4A10, SLC4A4, SLC5A8, SLC60A1, SLC6A7, SLC7A11, SLCO1C1, SLCO4C1, SLCO5A1, SLF1, SLFN11, SLITRK2, SMAD2, SMARCC1, SMG1, SNTG1, SNX16, SOS1, SP110, SPAG16, SPAG17, SPAG5, SPATA13, SPATA18, SPICE1, SPINT2, SPMIP7, SPOCK1, SPOCK3, SPTBN1, SRCAP, SRD5A1, SSC5D, STAB2, STAT1, SULT1C2, SYNJ2, SYT10, SYT15, SYT4, TACR3, TAF1A, TANC1, TBC1D17, TBX20, TBX22, TCAP, TCEANC, TCF7L2, TEAD4, TEDC1, TERF1, TESC, TGM2, THAP4, THBS2, THSD7A, TMED9, TMEM147, TMEM201, TMEM44, TMEM63C, TMEM74, TMPRSS5, TNFRSF14, TNRC6A, TOP6BL, TP53, TPTE, TRAT1, TRIM58, TRPC4, TRPM5, TRPS1, TSPAN5, TTC5, TTK, TTN, TUBA3C, UBALD1, UBR2, UBR4, UBXN4, UGT2B7, UGT3A1, UGT3A2, UHMK1, UNC13A, UNC13C, UNC5D, USH2A, USP13, USP28, USP34, USP35, USP43, USP6, UTP15, VCAN, VEZT, VPS13B, VPS13C, VSIG1, WDFY4, WDR17, WDR36, WDR75, WDR87, WFS1, WRN, XIRP2, XRCC1, YLPM1, YY1, ZBTB40, ZBTB45, ZBTB6, ZC3H11A, ZC3H12B, ZDBF2, ZEB2, ZFC3H1, ZFHX4, ZFPM2, ZFR2, ZFYVE16, ZIC1, ZIC4, ZNF2, ZNF25, ZNF407, ZNF423, ZNF454, ZNF468, ZNF536, ZNF563, ZNF630, ZNF638, ZNF699, ZNF716, ZNF772, ZNF804A, ZNF814, ZRANB3
